Paper: PMC4679536
Gene lists read by software from the paper's tables and supplementary files (Rummagene). Names were converted to human gene symbols, whatever the organism studied; row order is not kept.

Column: v1.xml-TABLE_2-Gene_Name
Genes (13): FOXP4, EFNB1, IRF2BPL, SHROOM1, FANK1, MCTS2, NHS, HOXC4, TBX5, ALX4, ARC, E2F6, SLC43A2
